Gene lists read by software from the paper's tables and supplementary files (Rummagene). Names were converted to human gene symbols, whatever the organism studied; row order is not kept.

Genes (865): NT5C3A PLXDC1 HBA1 ZNF584 MX1 CMTM3 KLRC2 POMZP3 CD160 ZNF519 COX6B1 COL18A1 HLA-F ARL16 VMA22 GBP5 CASP8 PFKP STMN3 DENND3 SF1 NUCB2 IFITM2 ADAM17 ZNF749 CD3E NSG1 TAPBPL KLHDC4 HLA-A RDH13 NUDT14 SFT2D1 MTSS1 PCBP2 LAMTOR4 CRYBB2 IFITM3 ZSWIM7 PCM1 CCT8 CD300A SLC4A7 ABRACL LAX1 HSD17B11 HPGD LONP2 ERAP1 COA1 LPIN2 HOXB4 RAD51C CIB1 CDC42 CORO1B GSTM4 NCAPG2 ISCA1 UBE2L3 ZNF44 PRX CTSH LIPC HIVEP3 RCN1 DAD1 MLF1 CSTB CFLAR MARCHF2 UBA6 EVA1C SVIP NAA38 NSUN5 GYPC EVI2A ZNF600 FBXO2 PTGDR POLR2J LIAT1 PRELID1 SULF2 CENPK CTNNAL1 RAB38 FDFT1 RPS23 TRMO VDAC2 LAIR1 CD37 DZIP3 DDX5 PDXDC1 NIBAN1 LAMB1 CHCHD2 PDIA6 CROCC ZFP57 SETD9 SMIM20 ATP9A DNAJA3 SGCD SLC14A1 PPWD1 TP53I11 TANC2 HSP90B1 FGFBP2 RPS3 HIGD2A TIMM10 CCSER2 BTN2A1 GIPC1 RPL9 RNASET2 SPTBN1 ITGB3BP PDS5B NBEAL2 TNRC18 KRT1 UBXN6 NBPF3 ANXA11 AHI1 GCHFR MAST3 BRD7 TESPA1 RHOC EIF5A RAB11A STXBP2 OASL RBAK-RBAKDN FCGBP ZC3HAV1 B3GAT1 ERN1 ZP3 CCDC25 C20orf204 VCL TBCD FGL2 CD101 TRIM23 ACCS SESTD1 FBLN5 PEX6 HLA-C TUBB2A PLOD1 SERPINB6 HSD17B14 RRAS2 CRELD2 CHPT1 IDI1 PAX8 GSTP1 MC1R HSBP1L1 CAPG KLRD1 SCAMP3 FTCDNL1 ZNF83 CALHM6 FAH KIAA0930 RPS10 NPC2 CCL4L2 NME1 EPHA4 SIRAL2 RPL13 DHRS7 ACYP2 GCC2 CHMP4A NMI IAH1 TRIM47 VAMP4 SYNM EML4 TPGS2 H2AZ1 HNRNPU CEACAM21 TFPT XBP1 HAX1 ATP23 TIMM13 CDK10 RHOH GNPTG RPS16 DAPK1 NLRP2 COG5 RBM43 NR2F6 BORCS7 IRF6 SP110 POC1A SGF29 PGAP6 OSTF1 SNRPD2 PARK7 TXN COG6 CCL3 RPS3A S100B RPS18 TMEM204 ROBO3 PDE4B HBQ1 RPLP2 YWHAB EPS8L2 GNG5 ZNF502 ANAPC13 CENPP EPSTI1 RPS24 SLC25A51 CCL4L1 ULK4 QDPR FIBP TIFA TBCA RPL28 DIP2A THEMIS2 COX14 SMPD3 KLF13 RPL8 XCL1 KLRK1 SPECC1 FN3KRP DDT MRPL34 ZNF85 ZNF593 USF1 LIMD1 GALT UROS SYNGR1 VIM NAP1L1 PDCD5 C15orf40 RAB6B PI4K2B GLIPR1 CTSG TMEM50A ACOT4 ZNF302 DTNBP1 TMEM156 SAXO2 GRHPR ANXA5 LCP1 NDUFAF1 RSRP1 KDELR2 OXNAD1 PRR29 EMB CARHSP1 ADGRE2 NUDT2 SACM1L YBEY GNLY SMIM19 TSTD1 SLC16A4 UPK3BL1 CRYZ RPS14 UQCRH CAST SCGB3A1 PRKCB MRPL42 FGFR1 NMRAL1 PSTPIP1 ATP8A1 UPF3A ADGRG1 MRPL54 FAAH HLA-B FKRP RPS12 NMRK1 U2AF1L4 RPL3 LRRIQ3 TRAPPC4 PRR4 NDUFA3 NT5C3B TMEM258 PHPT1 IQCB1 APOBEC3H RAB6A HLA-G LCLAT1 PLGRKT FKBP11 MPHOSPH6 SIRPB1 LDHC ARHGAP15 DDX11 UTS2 POLR2I G3BP2 PRMT2 TPD52 TMEM230 RPL14 SC5D SQSTM1 MDM4 DDTL MYOM2 NSA2 ATP5MC1 CARD8 ORAI1 PDXK DCXR SLC25A1 RPSA TNFRSF14 IVNS1ABP FOXN2 PLAGL1 CLEC2B ITGAD HMGN1 EPHX4 PSMB9 CCDC50 ELP5 HACD4 CCZ1B SEC61B HLA-DOB SCD5 PPA1 MUC20 RNASEH2C PTGDS EFHB LIN52 TMED9 BCR IRF1 ST6GALNAC6 UCP2 WARS1 DYNLL2 BCAS4 RPS25 HIP1 CCDC146 MT1E PCSK7 GTF2H2 SPSB2 GYG1 GSC TOMM7 ARSA CCL3L3 RPS11 HLA-DRB1 RAC1 MKRN1 SLFN5 ADCY7 TAGLN2 MAP3K5 NXPE3 MGST2 SAMD12 KCTD10 SAMSN1 EBPL TSPAN32 MYH11 ARPC4 LYAR LYRM4 TMEM273 HLA-DQB2 GEMIN7 RPS9 PCNX1 RPS26 CAMLG STX8 AK5 GSDMA POLR1D ARPC3 THEM4 GSTO1 MT1X EPB41L4A COX7A2L CD151 P4HA3 EXOC3 TRMT112 HAGH SPATA20 CCDC167 NTPCR GDE1 CMC1 SAR1A NCF4 CHI3L2 JAML GSE1 PIGP ORMDL3 FIS1 MINK1 SPATA32 HOXB2 EGR3 RCSD1 FCRL3 NSUN4 HEXD TEN1 DDRGK1 FADS1 ZNF786 STARD3NL PPIA DRAM2 SRP14 FMN1 SAMM50 ETV7 CEMIP2 CCDC163 RPS6 PASK PLPBP CENPM HLA-DQA2 MAGEF1 CCDC152 RPS8 RALGDS FHAD1 SLC44A2 C9orf78 NUB1 MARCHF10 IGHMBP2 ZNF816 MRPS6 ADCY9 ANXA6 TMA7 AKIP1 JAKMIP1 CCZ1 MRPL10 CKB PLAAT2 MIF HMBOX1 CLIC3 LRRC61 C11orf21 LAIR2 RRP7A MRPL21 C11orf24 CCT3 LATS2 TAPBP ZNF506 MT2A METTL18 LYST PPT1 PYHIN1 HELLS ZNF652 GSTM3 ARHGEF26 NDUFB2 RPL23A SLC66A3 GAPDH EPC1 ITCH AIF1 BTN3A2 H1-3 PNRC2 ASCL2 XRRA1 HSPBAP1 POLM RPS2 SPATC1L ISCA2 MT1F KTN1 RPS7 CALHM2 PSMB3 L3MBTL3 ESR2 GLTP ACAT1 NINJ1 NAAA PLEK CEP78 C12orf75 ORAI2 GDI2 CCDC82 NANOS3 ACTA2 AFDN MRPL32 NDUFA12 COXFA4L3 SH3YL1 TTC16 ATP5MJ AGA ZNF559 SPMIP8 DHRS4 SMDT1 MRPL41 PPM1M PTGR2 VAMP2 FAR1 COX20 RPL32 SAMD3 CSGALNACT1 SKAP2 SCCPDH KIAA0040 PTPN4 DOCK8 PTPRA B4GALT1 RSRC2 TMEM18 PSPH RPL36AL NOP53 PPP5C MGMT CCDC122 ATP5MC3 MGST3 RAC2 YWHAH VAMP5 SNAP29 MSC PWWP2A ADRB1 MAD1L1 COMMD5 RPL11 SLC12A7 RPL12 ZBTB1 UBE2Q2 FAU TMEM80 TPM1 ANK3 IL18R1 PTP4A3 CES1 RGS17 VSIR BIN1 MZT2A IGFLR1 ITPA MFF HLA-DRB5 TUFM CMSS1 CELSR1 GOLT1B NBPF1 CTLA4 AOAH LEPROT TLE4 KCNAB2 MYO1F CCL3L1 ECHDC2 SRD5A3 CNOT6L B3GAT2 NUP107 XCL2 PATL2 TMEM244 MAP3K20 ASNSD1 OSBPL5 PLTP FCGR2A CEBPZOS TUBA1B ATG10 ANKDD1A MTG2 PARVB PPFIBP2 KIF19 NUCLEOLIN COL5A3 HEBP2 RNF168 TOGARAM2 SLC25A29 MTFP1 DNAJC15 SAT2 TTC38 KLRC4 BOK PGLYRP2 NIT2 DMKN RPL27A MCF2L2 DIS3L TECR CDC14A LRRC37A2 SLC15A4 SLC67A1 TTC32 COLGALT2 AP1S1 STK4 CPA5 MBP SYNE1 B4GALNT3 CD55 SH3TC1 GIMAP2 UBA52 RPS19 NQO2 EEF1AKMT2 KLRC4-KLRK1 RBL2 MIX23 HLA-DPB1 REEP5 PGGHG CD48 HLA-DPA1 RETREG2 MDGA1 FIGNL1 PRDX5 ZNF793 CHMP4B SPSB1 ANXA2R SCRN2 ENDOG INTS5 CCL4 AKAP13 ERAP2 PPIL3 GBP7 COQ5 FNBP4 ZNF100 TPRA1 RPL22L1 PLGLB1 YBX3 POMC WDR37 CLK4 PTAR1 HDGFL3 WIPI1 NAPRT TMEM50B ICE2 SRA1 SPON2 CAPN12 NME4 TLK1 MRPS18C PILRB HOPX REEP4 PRDX2 GTPBP4 UFSP2 FHL3 HLA-DQB1 NDUFS5 FAM110B NOMO1 CMTM8 APMAP LPIN1 DAZAP1 ITGB2 ATP6V0E2 RABAC1 FAM43A IL4I1 ADAM10 COMMD6 YEATS4 SH3GLB1 TC2N SLC25A26 MPI TENT2 LSM7 DAZAP2 KIF16B GNAQ EMP3 PRDX6 RAMP1 CCDC66 SLC9D1 SRSF10 MPHOSPH9 MXRA7 RPA2 TMEM120B ZFP90 NDUFB7 LGALS3 ZNF846 SURF1 NUTF2 HLA-DQA1 L3HYPDH CD8B CTSW TPST2 TMC4 ZNF266 RTKN2 CPNE1 SMIM26 POLR2J3 TSGA10 RPS5 VPS28 BTN3A1 CHPF GMIP AKR1C3 DDX6 ARL17A RPL10A TXK ARPC5 OXLD1 AP2A2 NCOA7 GSTT1 CMTM7 ARL14EP PGLS CST7 B4GALT4 FADS2 FANCG PSD4 MCC ARHGAP11A UAP1 DGCR8 TCF25 TSPO TESC SYMPK HDDC2 NDUFA6 MEAF6 CDC42SE2 SPG21 EIF3G EIF2A LLGL1 ZDHHC4 AGTRAP MYO15B MYL12A APOBEC3G SPNS1 RGS10 ARHGEF3 MED30 CERS4 IL32 MTERF4 BRK1 FAM184B YME1L1 CTSF LAPTM5 KCNK12 ITGA1
Column: 12672_2025_2291_MOESM1_ESM.xlsx-CD8ET-Table_S7_The_SMR_and_HEIDI_test_results_about_genes_expression_and_colorectal_cancer_in_CD8_T_cells_with_an_effector_memory_phenotype; 12672_2025_2291_MOESM1_ESM.xlsx-CD8ET-Unnamed_2

Genes (219): CCL3L3 TIMM10 MRPL42 RPS12 UBA52 ACYP2 FKBP11 PEX6 CCT8 PPP2R5E TOMM7 HMBOX1 ZNF600 CCNG2 POLR1D EBPL NOP53 RPS10 GCC2 KLRC4 PRDX6 RPL14 MPHOSPH6 PRMT2 CORO1B PRKCB PSPH SCGB3A1 UCP2 ZC3HAV1 AOAH ANXA6 NMRK1 TSPAN15 TLE4 LGALS3 KCNAB2 SLFN5 HLA-B RPL11 CELA1 COL5A3 NMI EXOC3 DHRS4 RAC1 CCT3 KTN1 STMN3 HLA-A NINJ1 RPS25 XCL1 VAMP2 PDE6A HOXB2 SYNGR1 TUFM MT1F CALHM6 RPL28 ZFP57 PEX2 H1-0 NSA2 CD300A TSTD1 C20orf204 PPIL3 NT5C3B HLA-DQA2 SULF2 CTLA4 RGS12 BORCS7 CHPT1 PGGHG EIF2A CTSW MT2A GNLY TPGS2 USP53 ORMDL3 GSTM4 BTF3 FMN1 HLA-DQB1 TMEM273 SERPINB6 SH3YL1 ELP5 S100B COL18A1 MT1E HIGD2A RPS8 NUDT2 RPLP2 CASP8 RPL8 SNRPD2 RNASET2 CARS1 FAR1 CCDC167 AHI1 EPSTI1 SLC25A29 SIRAL2 CENPK ZNF85 PASK CARHSP1 HLA-C RPS5 PILRB UTS2 COG5 CCDC163 RPS3A SPATC1L HLA-G ZP3 DIP2A CFAP95 HSPBAP1 DDX5 RBM43 ANKDD1A THEMIS2 HLA-DRB5 GSTP1 CMC1 NSG1 CMTM8 KIAA0040 ARHGEF3 HLA-F MGST3 CES1 PPIA CDC42 RPS9 RPL23A RPS6 ERAP2 MPZL3 TMEM50B PPA1 RPS18 RPS26 CHCHD2 LDLRAP1 TPP2 SRP14 PIGP RPS11 FADS2 RPS2 FAM184B NAPRT ESR2 NAA38 NME1 RPL3 MIX23 MYOM2 RPS23 CPA5 KDELR2 CCZ1B MDM4 TMEM156 RPL36AL FHL3 RPS7 EIF5A RPSA NCAPG2 BTN3A2 CSTB TNFSF13B NDUFA3 TBCA RPS3 ZNF584 XBP1 DYNLL2 ISCA2 MZT2A YBEY XRRA1 NTPCR NDUFS5 RPS24 GSTM3 FDFT1 LIAT1 GSTT1 DDX11 FBLN5 ARL16 RPL12 ERN1 RPL13 DNAJC15 GYPC MRPL34 BIN1 GOLGA8Q ITGB2 COMMD6 GBP7 RPL10A ADAM10 SMDT1 PLEK ARHGAP15
Column: 12672_2025_2291_MOESM1_ESM.xlsx-CD8S100B-Table_S8_The_SMR_and_HEIDI_test_results_about_genes_expression_and_colorectal_cancer_in_CD8_T_cells_with_expression_of_S100B; 12672_2025_2291_MOESM1_ESM.xlsx-CD8S100B-Unnamed_2

Genes (105): POMZP3 PPA1 NQO2 ANPEP EIF5A DNAJC15 USF1 SNAP29 CALHM6 HLA-DRB5 HLA-DQA1 LGALS2 PPIL3 ERAP2 RPL36AL TMEM176B ADISSP SNTB2 RPL28 SULF2 HLA-DQB2 SIRAL2 FPR1 RPS3A TMEM176A CD52 HLA-B LGALS1 GPR171 RPS8 DDT VIPR2 TIMM10 RNF144B COMMD6 RPS26 CD63 FAM184B DBI SMDT1 NT5C3B XRRA1 RPL22L1 RAC1 CLEC12A DHRS4 JUP TYMP CCZ1B HLA-DQA2 ANXA5 NSA2 HLA-C SIRPB1 ANXA1 RPS5 TSTD1 GRHPR NAPRT HLA-DRB1 TRIM35 NXF1 LYZ NUDT2 RPL8 TUFM LILRA5 BRK1 SYNGR1 RPS16 RPS9 CPNE1 RPL13 SH3BGRL3 RPS10 RPL12 CCT8 ZNF85 CD9 ITGB2 GAA IDE CTSH F13A1 THEMIS2 HLA-A RPS11 RPS2 SPATA20 BLOC1S1 RPL10A ELP5 IGFLR1 TOMM7 GDI2 FCER1G FCN1 NDUFS5 ISG20 CD300C RPS18 HLA-DQB1 FCGR2B KCNK17 RPS7
Column: 12672_2025_2291_MOESM1_ESM.xlsx-DC-Table_S9_The_SMR_and_HEIDI_test_results_about_genes_expression_and_colorectal_cancer_in_dendritic_cells; 12672_2025_2291_MOESM1_ESM.xlsx-DC-Unnamed_2

Genes (206): ANAPC13 ACP5 LILRA3 COA6 PRELID1 RPS3A DYSF ICAM4 RPS26 SH3BP5 CYP27A1 LMNA ZNF468 TMEM176B TTC39C PPIL3 UCP2 DNAJC15 EIF2B2 FAR1 RNF144B APOBEC3A F13A1 CES1 ANPEP RGS1 LILRA5 TNNT1 NT5C3B CTSH MAP3K7CL CTSB APOBEC3B CDC42EP1 NFXL1 LZTS2 OPA3 NOMO3 EBPL IGFBP7 LGALS9 FANCE ADK NRG1 SERPINB10 HLA-C CCT8 VNN1 LAP3 KATNAL1 IL17RE POMT1 SRD5A3 MRPL21 HLA-DQA1 FAM184B H1-0 KDELR2 FADS2 ZNF593 PLEKHA5 RPH3A CALHM6 ABRACL ITGB2 SELL CDA CD55 VASH1 VSTM1 CD52 DRAM2 NAGK NUDT2 TACSTD2 RPS25 ATP23 RPUSD2 FOLR3 TUFM LIAT1 TMEM176A TSPO THEMIS2 UBE2D1 LYZ OSCAR PRDX2 MOK ABCC3 FCGR1A GLMP NOP10 ADISSP CD9 POLR2L PPT1 RPS5 SIRPB1 ABTB1 ELP5 LGALS1 SMDT1 MYO15B RPL36AL S100P TOMM7 RBBP8 NAPRT CCL3L3 HLA-DRB1 APBB3 SIAE MIF BORCS7 DDT LTA4H RPL10A RPS9 CHMP4B FAM89A FCN1 ROGDI CST3 ACTA2 SPATA20 RAC1 CPVL CHST13 TKT NAAA CLEC12A EIF6 RPS16 IKZF2 DHRS4 OLIG1 POLR1D LIPA BRK1 TFB1M XRRA1 RPS10 NQO2 PADI2 TLE4 FCER1G THBS1 CAPG ZFP1 TENT4A GSTP1 NDUFA12 ERAP2 JUP RPL28 TYMP SLC25A4 SH3BGRL3 ANGPT2 GRHPR MARCO LITAF TIMM10 GSTT1 NDUFS5 RPS18 CD151 HLA-B FPR1 TSPAN4 SIRAL2 RPL12 HP SHTN1 HLA-DRB5 GSN HLA-DQB1 DBI PNRC2 CCL3 HLA-DQA2 NECTIN2 MGST3 PRKCB RNPEP CCZ1B TRAPPC4 RNASE2 S100A12 STXBP2 LGALS2 FAXDC2 EIF5A PROK2 TMEM51 SULF2 FCER1A CHN2 RPS2 ARHGEF7 HLA-A TMEM50A RPL8 YBEY GPR27
Column: 12672_2025_2291_MOESM1_ESM.xlsx-MonoC-Unnamed_0; 12672_2025_2291_MOESM1_ESM.xlsx-MonoC-Unnamed_2

Genes (191): LITAF DDT RPL36AL PRDX2 SOD2 SH3BGRL3 FADS2 SIRAL2 IQGAP2 RPS18 GAPDH THEMIS2 KCNN4 PEX3 MAP3K7CL SULF2 POLR1D UTF1 FPR1 LYZ LIMD1 CCZ1B XRRA1 LY86 RNF13 ZNF500 RPS3A PPP1R17 GPRC5C CDA CTSC RPH3A ZFAT HLA-DQB1 HLA-DRB1 IFITM2 TIMM10 FIBCD1 IKBKE HIGD2A ADK RPS16 OAS1 LY96 MGLL FHL3 TMEM50A PRELID1 HS1BP3 TNNI2 LPL RPS10 ATRN TNNT1 ROGDI RPS5 HLA-A NOP10 SULT1A1 LIPA DNAJC15 CHMP4B DOK2 BEGAIN LILRA2 NT5C3B GFI1B CD55 BCAT1 LGALS2 TOMM7 MX1 JUP RPS25 CYBRD1 FAM184B NUDT2 TNFSF12 FCER1G TYMP CD151 RPL8 CD300C RNPEP CLEC12A MACF1 TLE4 ANXA4 BLVRA LST1 VPS53 OSTF1 HLA-DRB5 HLA-DPA1 APOBEC3A GLUL NDUFS5 LILRA5 TMEM176A ELP5 CST3 VSTM1 ICAM4 HLA-DQA1 MROH6 RNF144B ZNF593 PPA1 RAC1 HLA-C CYP1B1 GTF2H2 CCT8 ACP5 RPL28 RPL13A VMO1 OSCAR C1QA LAP3 ZNF684 ZP3 NQO2 FBXL4 LILRA3 IFI30 VNN1 NAAA TMCC3 HMGN1 NAGK HK2 GRAMD1A ITGB2 BRK1 HSPBAP1 LTA4H TTC39C SMDT1 SLC67A1 SNAP29 TMEM176B CEACAM3 CALHM6 FBXL18 RPS9 LGALS9 HLA-B MAD1L1 P2RX1 PRSS3 MGST3 ZFP36L1 VASH1 EIF5A RPS26 C1QB CPNE1 TUFM HLA-DQA2 LYPD2 FCN1 SIDT2 RPS19 CTSH SIRPB1 ABRACL CHST13 ADISSP LAIR2 ANPEP FCAR KNDC1 LIAT1 KCNMA1 S100A10 UCP2 GSTP1 CLEC4F NAPRT TMEM51 CD52 RIN1 PPT1 TMTC1 ERAP2 ZNF846 ABCC3 RPL12 ICAM3 CKB
Column: 12672_2025_2291_MOESM1_ESM.xlsx-MonoNC-Table_S11_The_SMR_and_HEIDI_test_results_about_genes_expression_and_colorectal_cancer_in_nonclassical_monocytes; 12672_2025_2291_MOESM1_ESM.xlsx-MonoNC-Unnamed_2

Genes (100): RPS5 UCP2 C11orf21 SYNGR1 UTS2 SULF2 RPS3 CCT8 RAMP1 SPINT2 DNAJC15 BTN3A2 HLA-DQA1 CD52 XCL2 RPL28 XCL1 S100A13 RPS18 YBEY SIRAL2 LYAR BIN1 S100A4 COMMD6 CCZ1B ERAP2 NT5C3B GCC2 EPSTI1 ATP2B4 MYOM2 RPL10A FAM184B XRRA1 GNLY CHI3L2 SMDT1 ELP5 RPS9 HLA-DQA2 HLA-DQB1 CTSW GSTT1 PILRB IL32 ATP1B1 RPS2 HLA-DRB5 TOMM7 CALHM6 BOK DIP2A EIF3G ZNF85 RPL8 RPL36AL HLA-C ITGB2 SESN3 RPS3A KLRD1 FAM107B S100B CYTL1 NTPCR RPS26 ZC3HAV1 GBP7 FES TIMM10 LAIR2 SF1 PRMT2 KIF13B CSTB TSPO SUMF1 RPL13 SLC25A22 PTGDR EIF5A THEMIS2 DDX11 RPS7 RPL12 PTGDS RPS8 CAPG RPS10 NSA2 FCER1G CD3E ARL17A HSP90AA1 MIMS2 HLA-B ZNF600 KLRC2 SACM1L
Column: 12672_2025_2291_MOESM1_ESM.xlsx-NK-Table_S12_The_SMR_and_HEIDI_test_results_about_genes_expression_and_colorectal_cancer_in_natural_killer_cells; 12672_2025_2291_MOESM1_ESM.xlsx-NK-Unnamed_2

Genes (947): UBE2L3 CROCC DTNBP1 CEACAM21 SERPINB6 ARPC4 PARP14 ATM CERS4 LYRM4 MARCHF2 RCSD1 GALNT2 PXK TRAM1 HSPBAP1 NDUFS5 TWSG1 ARL17A PADI4 APOBEC3G A1BG UQCRH CTSG CTSF CYTL1 NUP107 CD55 BPGM CLHC1 VAMP5 SLC25A26 NAA38 BTN2A1 KLRC2 STK4 RPS23 TRMT112 IQSEC3 TNIP1 FES TLE4 NDUFAF1 ITGB2 LONP2 KLRC4 GSTM1 ATP5MJ IL18R1 FAM3C KDELR2 SMDT1 TRAPPC4 CEMIP2 EPSTI1 MYOM2 NT5C TSPAN32 NUDT14 WDR27 IVNS1ABP ADRB1 ITCH RRAS2 ACTN4 RSRC2 CENPP PCSK7 MRPL18 OXNAD1 PLEK AHI1 NOP10 GBP3 B4GALNT3 ENC1 ZNF264 FOXN2 HDHD3 CCS PWWP2A DAP PAX8 CKB PLOD1 GBP5 HMGN2 TTC32 HLA-DRB1 SPNS1 DSTN PPIE ASCL2 RPL13A CDC42SE2 GLTP KTN1 PARVB IFI27L1 MEAF6 TNFRSF10B NAA40 CPNE1 NUB1 LDHC S100A10 DDX6 G3BP2 ENDOG ZNF593 CEP78 COX7A2L CCL4L1 LAX1 FGL2 PYHIN1 MIF MINDY2 DHRS7 LYST PRDX2 MRPL32 SHFL ARHGEF3 NUTF2 SPTBN1 FIG4 KIAA0040 GSTP1 SDSL F2R SNX18 ITPA SYK RPL14 CDC14A POLR2J3 HLA-B ZP3 LAT EIF2A GSTM4 MYL12A RHOC COLGALT2 RPL3 SRD5A3 RNASET2 BORCS5 NMI TMOD1 FAU LGR6 NAAA TTC16 POLR2I POLM RDH13 PAG1 CSGALNACT1 RPS16 UBA6 ARHGEF10 IGF2BP2 RGS10 CIB1 HLA-A PDLIM1 ZNF266 GAPDH CDK10 EIF3K REEP4 S1PR5 ASNSD1 TMEM156 AHNAK ATP9B CENPU AP2A1 PDCD5 RPS8 TXK PABPC1 PSTPIP1 RAC1 PLXDC1 MAST4 RCN1 TMEM204 BSPRY TMA7 DLL1 MX1 PIP4K2A LIAT1 SAMD3 CACNA1A FAM43A FAH ZNF83 GADD45G CD48 ZNF600 POMZP3 NCAPG2 CLEC12A ARHGAP15 BTN2A2 ITPR3 CD151 DDX42 NTPCR HELLS PLCL1 XRRA1 NUCB2 NDUFA3 RPL11 RMDN3 TPD52 SURF1 RPL8 PSPH PRX UPF3A TPGS2 CLIC3 MX2 NBPF1 NBEAL2 TAGLN2 NINJ1 HLA-DQA2 GTF2H2C MARCHF10 HNRNPU MAST3 CFLAR NDUFB2 TOX HIGD2A ADHFE1 PSMB9 CCZ1B SPON2 ZFP90 ZNF431 GIPC1 KIR3DL2 HLA-DQA1 CCT8 NT5C3B DAPK1 C9orf78 ZNF506 AKR1C3 SRP14 CLK4 LSM7 MGME1 TSGA10 DNAJA1 B4GALT1 PDS5B SULF2 MRPL54 SMIM26 RPL9 SKAP2 ZNF718 NAPRT HMBOX1 MGMT SLC1A7 SAMD12 FXYD5 SPSB2 TPM1 TMEM230 PI4K2B KLRK1 CISD1 FKBP11 RBL2 ZSWIM7 FAM53B ZNF578 NUCB1 NPRL3 UPK3BL1 RPS18 CST7 SLC67A1 KCNK12 CIAO1 HBA2 TEN1 SHMT1 TAPBP LCP1 DYNLL2 TIGIT ARSA CD37 FGFBP2 GTPBP4 CCDC66 ITGA1 TENT2 SAMHD1 LAIR2 ERMP1 BORCS7 ENO2 GSDMA DPYSL4 PPM1M SMAP1 C19orf84 XCL2 ZC3HAV1 RPS9 VAMP2 MT1X MLC1 RAP1GAP2 DHX32 KIR2DL3 CALHM6 RPSA FHAD1 SMPD3 CCDC88B TRMO KIR3DL1 CRYZ DHRS4 DRAXIN CEBPZOS ZNF302 TPRA1 MT2A EMB HBA1 DNAAF11 SCAND1 EML4 ESR2 CALR H2AZ2 ENO1 PRKCB ERFE SPECC1 EIF4G3 MGST3 PCNX1 NOP53 SLC16A4 ACAT1 PGLS RPL36AL RBM43 SERAC1 MDGA1 STYX GEMIN7 NCR3 ALDH16A1 IFITM1 UBE3B LINGO2 MRPL10 LGALS9B ICA1L SPOCK2 MT1E YWHAB RPS7 HES6 MRPL21 SEMA4D HLA-C TLR6 CARD16 DBI TM7SF3 CDK5R1 RPL27A KIF16B GTF2H2 ANXA11 SLC25A1 CRACR2A PPP1R9A MBP TSTD1 EBPL HOPX KLRD1 NSA2 HPGD TMEM220 RTN4 S100A13 KRT10 TNRC18 CNOT6L HLA-DQB1 PATL2 BTN3A1 GBP7 TNFRSF14 ST3GAL5 PCSK6 TBCA XCL1 RPS14 P2RY11 MAGEF1 RAB38 ZNF823 LIMD1 CD300C NLRP2 APOBEC3H MPHOSPH9 C4orf33 DUSP3 NDUFA10 DCXR POLR1D FADS2 OSBPL5 FBP1 MAD1L1 VMA22 MUC20 ZNF880 ADCY7 PGAP6 RPS6KL1 ZDHHC4 SLC12A5 ATP5MC3 AK5 PPARGC1B EXOC3 LRRIQ3 NDUFA6 NMRK1 PCNT BRK1 CEP63 RPL12 PTGDR IGFBP7 SLFN5 SPSB1 RPL22L1 PPFIBP2 GOLGA8A VAV3 CHCHD2 FIBP SAR1A MIX23 VSIR HLA-F TMED9 C11orf21 CD300A BIN1 EIF5A ATG10 GCC2 HOXB2 TMSB10 POFUT3 FBLN5 CHPT1 RASA3 NQO2 ERN1 HLA-DPA1 DTD1 ACTA2 PNRC2 RAI14 PLAAT2 COX20 TMTC4 NXPE3 TTC38 KRT72 NMUR1 CCDC163 PEX6 DOK7 SLC14A1 DDX11 ZNF584 L3MBTL3 SRR TUFM GNPTG ZNF30 SLC25A29 RPTOR PPP5C RNASEH2C MLF2 ADARB2 IDI1 LRRC37A2 IL12RB2 DDX5 VIM P4HA3 MORN3 PGGHG ETS1 IFITM3 MPHOSPH6 U2AF1L4 RPL23A KCNAB2 KDSR TECR ZFP57 CTSW CDC42 CHMP4B DDT SVIP C6orf62 TRPC3 LIPC TYW2 CCZ1 WDR37 AGTRAP LRRC61 CARHSP1 GRIK4 CHMP4A ISCA1 CHI3L2 LRRFIP1 ACCS TMEM18 IL12RB1 NME4 FKRP B3GAT2 SRI CAT AGA GNLY LPIN1 OSTF1 ZNF516 KIAA1671 ZNF677 PLGRKT RBPMS2 CAST ETV7 ANXA5 SCD5 CMTM3 FAR1 JAKMIP1 CORO1B LAMB1 TSPAN15 GIMAP2 TCIRG1 APMAP ENPP4 S100B RPA2 DNAJC15 RFC4 GSC PLTP SNAP29 KLRC1 ACOT4 MSH3 LLGL2 EPHX4 PPIA TNFRSF18 CLEC2B GSTT1 MCF2L2 PRMT2 TMEM50B ATIC ATP9A B3GNT7 RAD51C FKBP1B FAM184B BNC2 CD81 TAPBPL DMKN QDPR HHEX SPATA20 SMIM19 EVI2A PARK7 RPL28 SAT2 KCNN1 TAF1C COMMD5 GLRX NMRAL1 SYNGR1 CTSS SLC25A24 OAT PARP8 WDR1 LAIR1 CHURC1 SAMSN1 FCGR3B PRDX3 ADGRG1 FBXO2 SACM1L MRPL34 RPS24 AOAH BTBD9 MESP1 IRF1 HLA-G GZMH TUBB2A RETREG2 WARS1 FADS1 MYH11 VPS28 MLKL MDM4 GDI2 VCL CASP8 TYROBP RFLNB HSD17B12 CRYBB2 RPS5 MAP3K5 CCDC50 IL32 GNGT2 SERPINE2 TIMM10 KLHDC4 KCTD10 USF1 AKAP8 NAPG ATP8B4 MRPL41 FCRL3 CSTB ORMDL3 ORAI2 GSAP FGFR1 NIBAN1 SF1 DCTN5 HEG1 ZNF85 EIF3G FCER1G PDE4B SERPINB9 TMEM163 LIN52 TSPO CD79B KLF13 TP53I11 PRDX5 ANKDD1A DUOX1 OASL B4GALT4 COL5A3 SH2D1B PIF1 DAD1 TMEM80 DIP2A DDTL RPS3A MRPS18C PRELID1 NDUFS8 ANXA2R DOCK8 ABRACL RAMP1 NME1 ACAA2 COMMD6 SPRYD4 PILRB SLC15A4 RBAK-RBAKDN TESC MTUS1 RPS26 ZNF100 DRAM2 ZNF791 ANAPC13 PIP4P2 RAB11A CCSER2 RGS17 SCRN2 FIS1 TMC4 CD8A ZMAT4 NSUN5 IP6K2 CCDC152 COX6B1 RPL32 CD47 HEBP2 PPIL3 RPL13 IRF6 IL18RAP PDXK IGFLR1 SIRAL2 MRPS10 INAFM1 ZNF324 CD52 GRAMD1A HAGH C11orf24 H6PD NUDT2 ANXA2 PLXND1 NDUFA12 HLA-DRB5 RBM6 AK9 FCGR2A CAPN12 KLRC3 RPS25 TOMM7 RNF168 THEMIS2 PIGC ANAPC16 ST6GAL1 MFF EPDR1 NUCLEOLIN PYCR2 MYO1F TMEM71 BACC1 HSD17B11 ECHDC2 RPS2 UBA52 ACYP2 SYNC VAMP4 TUBB6 CD3E FHL3 SLC27A1 LEPROT YBEY POLR1H SNRPD2 FNBP4 SRSF10 CCDC69 ATP5MC1 MAN1A1 MZT2A MRPL14 UTS2 ERAP1 NCOA7 IL27RA SEC61B VIPR2 UROS BOK IMPDH1 GALT ZNF44 ERI1 RPS3 EVA1C CRTAM PCSK5 DAZAP2 UVSSA COG5 TC2N C10orf95 NRROS SYTL2 SLC66A3 GCHFR SLC25A3 PHPT1 GMIP RORB IKBKE ARPC3 TMC6 MT1F CCDC74A VIT MXRA7 LYAR MTSS1 NBPF3 P2RX5 ELP5 BTN3A2 PTGER4 ORAI1 CENPK SLC44A2 TMEM273 BRD7 KHK ADCY9 ZNF749 GZMB AP2A2 CCL3L3 GNB5 COA1 PSMB3 RIOK3 IFITM2 MKRN1 CAMLG ENPP5 HES4 NDUFC2 RAPGEF3 TFPT NSUN4 ARL16 YEATS4 CRLF3 TLK1 MYO1G SPATC1L PLPBP CXCR4 SBF1 ADAM10 HDDC2 H1-3 WIPI1 TPST2 ERAP2 FCGBP DZIP3 PPA1 SAXO2 GRHPR IAH1 UCP2 ATP23 GOLM1 FN3KRP POMC EFHB PDXDC1 CMC1 RPL10A MRPS6 B3GAT1 PSD4 MC1R HIP1 GSTM3 ARID5B RAB24 RPS10 FBXO6 SLC35D4 GSTO1 ZFAND3 HBQ1 SH3YL1 NSG1 DYNLRB1 GNG5 HSBP1L1 CCSAP CCDC146 RRP7A AGAP1 TCF25 MLF1 JAML ARPC5 CST3 SETD9 RPS12 TMEM120B SH3BP5 ILKAP SLC25A51 LY6E RFTN1 ZNHIT1 PTGDS ULK4 PIGP ANXA6 MGST2 HEXD SLC12A7
Column: 12672_2025_2291_MOESM1_ESM.xlsx-NKR-Table_S13_The_SMR_and_HEIDI_test_results_about_genes_expression_and_colorectal_cancer_in_NK_recruiting_cells; 12672_2025_2291_MOESM1_ESM.xlsx-NKR-Unnamed_2

Genes (46): HLA-G RPS26 HLA-DQA1 TSPO CTSS TIMM10 OSBPL11 RPS18 TXNDC11 EIF5A HLA-DQA2 RPL28 ANXA6 C11orf24 SIRAL2 RPL8 YBEY MKNK1 SULF2 KDELR2 CSTB HLA-A NUCB2 HLA-DRB5 TMEM156 NT5C3B RPS10 RPL12 ELP5 CCT8 LCN8 ZP3 ERAP2 ELL2 FYN PAQR6 LIMD1 GSTT1 YWHAG PKHD1L1 BOD1L1 HLA-C HIPK1 HLA-B HLA-DQB1 CTSH
Column: 12672_2025_2291_MOESM1_ESM.xlsx-Plasma-Table_S14_The_SMR_and_HEIDI_test_results_about_genes_expression_and_colorectal_cancer_in_plasma_cells; 12672_2025_2291_MOESM1_ESM.xlsx-Plasma-Unnamed_2

Genes (40): ITCH CDC42 CCDC88B TRIM4 NCF2 ATP5MC1 ETS1 ORMDL3 RPS5 DYNLRB1 ACTN4 METTL27 ZFP90 NXF1 TMEM87B HLA-DQB2 LGR6 FCGR1A HLA-DQB1 ZFP57 HLA-DRB1 ORAI2 ZNF584 CAPN12 TMEM51 POU2AF3 ECHDC2 FHL3 PDGFB ARPC5 HLA-DQA1 CCDC66 UGT2B17 MPHOSPH9 SLC25A26 HLA-DQA2 RPL28 NDUFA12 FAM177B ANXA6
Column: 12672_2025_2291_MOESM1_ESM.xlsx-sig_result-Table_S15_Significant_genes_related_to_colorectal_cancer_in_different_cell_types_Psmr_0_05_and_Pheidi_0_05

Paper: PMC12033153 (part 2 of 3)
